Paper: PMC4268568
Source: Rummagene, which extracts columns of genes from supplementary tables. Genes are given as human symbols even where the study used another organism, and not in the table's order.

Column: main.nxml--Gene
Caption: sense and antisense primers. The primer sets used in this study are shown in **Table 1**  List of primer sequence for real-timeALPOCNOPNRunX2BMP-2BMP-4BMP-6BMP-7BMP-9Bcl2Bcl-XlIAP-1IAP-2XIAPcaspase-3caspase-6caspase-7caspase-9β-actin
Genes (10): BGLAP, BIRC2, BIRC3, CASP3, CASP6, CASP7, CASP9, GDF2, SPP1, XIAP
